Paper: PMC9794594 (part 3 of 8)
Source: Rummagene, which extracts columns of genes from supplementary tables. Genes are given as human symbols even where the study used another organism, and not in the table's order.

Column: DataSheet_1.xlsx-ST-B-Unnamed_47
Caption: 2021. For the ICGC-Pancreatic Cancer - Australia (ICGC-PACA-AU) cohort, data were obtained from the **Supplementary Material**  Click here for additional data file
Genes (285): ABI1, ABL1, ABL2, ACKR3, ACSL3, ACSL6, AFDN, AFF1, AFF3, AFF4, AKAP9, ALK, ARHGAP26, ARHGEF12, ARNT, ASPSCR1, ATF1, ATIC, BCL10, BCL11A, BCL11B, BCL2, BCL3, BCL6, BCL7A, BCL9, BCR, BIRC3, BRAF, BRD3, BRD4, BTG1, CANT1, CARS1, CBFA2T3, CBFB, CBL, CCDC6, CCNB1IP1, CCND1, CCND2, CCND3, CD74, CDH11, CDK6, CDX2, CEP43, CHCHD7, CHIC2, CHN1, CIC, CIITA, CLP1, CLTC, CLTCL1, CNBP, CNTRL, COL1A1, COX6C, CREB1, CREB3L2, CREBBP, CRLF2, CRTC1, CRTC3, CTNNB1, DDIT3, DDX10, DDX5, DDX6, DEK, DUX4, EIF4A2, ELF4, ELK4, ELL, ELN, EML4, EP300, EPS15, ERC1, ERG, ETV1, ETV4, ETV5, ETV6, EWSR1, FCGR2B, FCRL4, FEV, FGFR1, FGFR3, FIP1L1, FLI1, FNBP1, FOXO1, FOXO3, FOXO4, FOXP1, FSTL3, FUS, GAS7, GMPS, GOLGA5, GPC3, GPHN, H4C9, HERPUD1, HIP1, HLF, HMGA1, HMGA2, HNRNPA2B1, HOOK3, HOXA11, HOXA13, HOXA9, HOXC11, HOXC13, HOXD11, HOXD13, HSP90AA1, HSP90AB1, IKZF1, IL2, IL21R, IRF4, ITK, JAK2, JAZF1, KAT6A, KAT6B, KDM5A, KDSR, KLK2, KMT2A, KNL1, KTN1, LASP1, LCK, LCP1, LHFPL6, LIFR, LMO1, LMO2, LPP, LYL1, MAF, MAFB, MALT1, MAML2, MECOM, MLF1, MLLT1, MLLT10, MLLT11, MLLT3, MLLT6, MN1, MNX1, MRTFA, MSI2, MSN, MTCP1, MUC1, MYB, MYC, MYH11, MYH9, NACA, NCKIPSD, NCOA1, NCOA2, NCOA4, NFIB, NFKB2, NIN, NONO, NOTCH1, NPM1, NR4A3, NSD1, NSD2, NSD3, NTRK1, NTRK3, NUMA1, NUP214, NUP98, NUTM1, OLIG2, OMD, P2RY8, PAFAH1B2, PATZ1, PAX3, PAX5, PAX7, PAX8, PBX1, PCM1, PCSK7, PDE4DIP, PDGFB, PDGFRA, PDGFRB, PER1, PICALM, PIM1, PLAG1, PML, POU2AF1, POU5F1, PPARG, PRCC, PRDM16, PRKAR1A, PRRX1, PSIP1, RABEP1, RAD51B, RAF1, RANBP17, RAP1GDS1, RARA, RBM15, RET, RHOH, RNF213, ROS1, RPL22, RPN1, RUNX1, RUNX1T1, SEPTIN5, SEPTIN6, SEPTIN9, SET, SFPQ, SH3GL1, SLC45A3, SPECC1, SRGAP3, SRSF3, SS18, SS18L1, SSX1, SSX2, SSX4, STIL, SUZ12, SYK, TAF15, TAL1, TAL2, TCEA1, TCF12, TCF3, TCL1A, TET1, TFE3, TFEB, TFG, TFPT, TFRC, THRAP3, TLX1, TLX3, TMPRSS2, TNFRSF17, TOP1, TPM3, TPM4, TPR, TRIM24, TRIM27, TRIM33, TRIP11, TTL, USP6, ZBTB16, ZMYM2, ZNF331, ZNF384, ZNF521

Column: DataSheet_1.xlsx-ST4-Supplimnetary_table_4-postively_and_negativeluy_correlated_gene_signature_from_TCGA_ICGC_and_OICR_PDAC-cohorts
Caption: 2021. For the ICGC-Pancreatic Cancer - Australia (ICGC-PACA-AU) cohort, data were obtained from the **Supplementary Material**  Click here for additional data file
Genes (1603): A2ML1, A4GALT, ABCA1, ABCA12, ABL2, ABLIM3, ACKR3, ACOT9, ACP7, ACTA2, ACTB, ACTBL2, ACTG1, ACTL6A, ACTN1, ACTN4, ACTR3, ADA, ADAM12, ADAM17, ADAM19, ADAM22, ADAM8, ADAMTS14, ADAMTS2, ADAMTS4, ADAMTS5, ADAMTS6, ADAMTS7, ADAMTSL1, ADAMTSL4, ADARB1, ADCY7, ADGRA2, ADGRB2, ADGRF4, ADM, ADRA1B, AEBP1, AFAP1, AFAP1L1, AFAP1L2, AGPAT4, AGRN, AGRP, AGTRAP, AHNAK2, AIG1, AKAP12, AKT3, ALDH1A3, ALOX5AP, ALPK2, AMIGO2, AMOTL1, AMOTL2, AMPD3, AMZ1, ANGPT2, ANGPTL4, ANKH, ANKLE2, ANKRD1, ANKRD35, ANLN, ANO1, ANO4, ANOS1, ANTXR1, ANXA1, ANXA2, ANXA6, ANXA8, AOC3, AP1M1, AP1S3, AP2M1, AP2S1, AP3S1, APBA2, APBB2, APOL1, AQP9, AREG, ARF4, ARHGAP1, ARHGAP20, ARHGAP22, ARHGAP23, ARHGEF17, ARHGEF25, ARL4C, ARL4D, ARL6IP5, ARL6IP6, ARL8B, ARLN, ARMH4, ARPC1B, ARPC2, ARPC4, ARSI, ASAP1, ASB3, ASPN, ATG7, ATP10A, ATP1B3, ATP6AP2, ATP6V0D2, ATP8B3, ATXN1, AUNIP, AVEN, AXL, AZIN2, B3GALNT1, B3GLCT, B3GNT4, B3GNT9, B4GALNT1, B4GALT1, B4GALT2, B4GALT5, BAG2, BASP1, BBOF1, BCAR3, BCAT1, BCL2A1, BCL2L1, BCL9L, BDNF, BEAN1, BEND6, BEST1, BGN, BICC1, BICD1, BICD2, BID, BIRC5, BIRC7, BMAL2, BMP1, BMP8A, BNC2, BNIP2, BNIP3L, BPGM, BPI, BRSK1, BST2, BTBD19, BTF3L4, BUB1, BZW1, C16orf46, C1QTNF3, C1QTNF6, C1R, C1S, C1orf54, C20orf141, C5AR2, C5orf34, C5orf46, C6orf15, CABYR, CACNG4, CALB2, CALD1, CALHM2, CALHM5, CALR, CALU, CAMK2A, CAP1, CAPG, CAPNS1, CAPZA1, CAPZB, CASP14, CATSPER1, CAV1, CAV2, CAVIN1, CAVIN3, CBARP, CBX1, CCDC102A, CCDC184, CCDC50, CCDC71L, CCDC74A, CCDC74B, CCDC8, CCDC80, CCDC81, CCDC88A, CCDC90B, CCDC9B, CCIN, CCL11, CCL13, CCL18, CCL3, CCL7, CCN1, CCN4, CCNB2, CCNE1, CCNG2, CD109, CD14, CD1A, CD248, CD276, CD300A, CD44, CD59, CD70, CD80, CD86, CD99, CDA, CDC20, CDC42EP3, CDCA4, CDCA5, CDCP1, CDH11, CDH13, CDH2, CDH3, CDK1, CDK14, CDK15, CDK16, CDK2, CDK2AP1, CDK5R1, CDYL, CDYL2, CEBPB, CELSR1, CENPP, CEP170, CEP55, CEP89, CERCAM, CERS5, CFAP45, CGB1, CGB3, CGB5, CGB7, CGB8, CHN1, CHPF, CHST1, CHST11, CHST14, CHST15, CHST3, CHST6, CHSY1, CHSY3, CILP, CILP2, CIP2A, CKAP2L, CKAP4, CKM, CLDN11, CLDN9, CLDND1, CLEC11A, CLEC2B, CLEC5A, CLEC7A, CLIC3, CLIC4, CLIP3, CLIP4, CLMB, CLMP, CLTCL1, CMTM3, CMTM7, CNIH3, CNN2, CNN3, CNPY4, COL10A1, COL11A1, COL12A1, COL13A1, COL16A1, COL18A1, COL1A1, COL1A2, COL22A1, COL24A1, COL3A1, COL4A1, COL4A2, COL4A5, COL5A1, COL5A2, COL5A3, COL6A1, COL6A2, COL6A3, COL7A1, COL8A1, COL8A2, COLEC12, COLGALT1, COMMD2, COMP, COPS8, COPZ2, CORIN, CORO1C, COTL1, COX6B2, CP, CPNE2, CPPED1, CPT1C, CPXM1, CPZ, CRABP2, CRIP2, CRTAP, CRYGN, CSF2, CSGALNACT2, CSMD2, CSPG4, CST2, CST6, CSTB, CTF1, CTHRC1, CTIF, CTNNB1, CTSA, CTSB, CTSD, CTSK, CTSV, CTSZ, CX3CL1, CXCL10, CXCL8, CXorf49B, CYB5R2, CYP26A1, CYP27C1, CYRIA, CYRIB, CYTH3, CYTL1, DACT1, DACT3, DAPP1, DARS1, DAW1, DBN1, DCBLD1, DCBLD2, DCHS1, DCLK2, DCLK3, DCN, DCSTAMP, DDIAS, DDR2, DENND2C, DENND5A, DEPDC1, DESI2, DGKI, DIAPH3, DIO2, DKK1, DKK2, DKK3, DLG5, DLGAP5, DLL4, DLX5, DMBX1, DMKN, DMP1, DNAJB5, DNAJB6, DNM1, DPYSL3, DPYSL4, DRAM1, DRAP1, DRC1, DRP2, DSC3, DSE, DUOX1, DUSP14, DUSP5, DUSP7, DVL3, DYNLT2B, DYSF, E2F7, ECE1, ECM2, EDEM1, EDIL3, EDNRA, EFEMP1, EFEMP2, EFNB3, EFS, EGFL6, EGFLAM, EGR2, EHBP1, EHD2, EHD3, EHD4, ELFN1, ELFN2, ELK1, ELK3, ELOC, ELOVL3, EMC1, EMILIN1, EMP1, EMP3, EMX2, EN1, ENDOD1, ENO1, ENO2, ENPEP, ENTHD1, EPHA2, EPHB2, EPSTI1, EPYC, EREG, ERGIC2, ERMN, ERO1A, ERRFI1, ESM1, ESYT2, ETNK2, EVA1A, EVA1B, EVC, EXTL1, EXTL2, EYA4, F2R, F3, FAAP24, FABP3, FADS2, FAM171A2, FAM178B, FAM20A, FAM20C, FAM25A, FAM3C, FAM89B, FAP, FAT3, FBLN2, FBN1, FBXL2, FBXL7, FBXO17, FBXO32, FCER1G, FCF1, FCGR1A, FCGR2A, FCGR2C, FCGR3A, FERMT2, FEZ1, FEZ2, FGD1, FGD6, FGF1, FGF11, FGF5, FHL3, FHOD3, FIBIN, FKBP10, FKBP14, FKBP1A, FKBP7, FKBP9, FLNA, FLNB, FLNC, FLT1, FLVCR2, FMNL1, FMNL3, FMO1, FN1, FN3KRP, FNDC1, FNDC11, FNDC3B, FNTB, FOXC1, FOXC2, FOXD1, FOXF2, FOXJ1, FPR2, FPR3, FRMD5, FRMD6, FSCN1, FSTL1, FSTL3, FTH1, FTL, FTSJ1, FUOM, FXR1, FXYD5, FZD1, FZD2, FZD6, FZD7, G0S2, GADD45B, GAL3ST4, GALNS, GALNT14, GALNT2, GAPDH, GAS1, GATA3, GBE1, GBGT1, GDF11, GDF5, GDF6, GDI1, GFPT2, GGT5, GJA1, GJB2, GJB3, GJB4, GJB5, GJB6, GJC1, GLI2, GLI3, GLIPR1, GLIPR2, GLIS1, GLIS2, GLT8D1, GLT8D2, GMPS, GNA15, GNAI2, GNB1, GNB4, GOLT1B, GPC1, GPC6, GPNMB, GPR161, GPR176, GPR21, GPR68, GPR84, GPR85, GPR87, GPSM1, GPX7, GPX8, GRAMD2B, GREM1, GRINA, GRP, GSDMC, GSDME, GTF2A1L, GTPBP2, GUCA1A, GXYLT2, GYS1, HACD1, HAPLN1, HAPLN3, HAS2, HAVCR2, HCAR2, HCFC1R1, HDAC9, HECW1, HEPHL1, HERC4, HES2, HES7, HEXA, HHIP, HIC1, HIKESHI, HILPDA, HIPK4, HIVEP3, HK1, HK3, HLX, HMCN1, HMGA1, HMGB3, HOMER3, HOOK3, HOPX, HOXA1, HOXD8, HRH1, HS2ST1, HS3ST3A1, HSD17B14, HSD17B6, HSF2BP, HSPA12B, HSPB2, HSPG2, HTR7, HTRA1, HTRA3, IAH1, IBSP, ICAM1, ICAM5, ICMT, ID3, IER5L, IFFO1, IFI27, IFI30, IFITM3, IGDCC4, IGF1R, IGFBP3, IGFBP5, IGFBP6, IGFBP7, IGFL1, IGFL2, IGFL3, IGLON5, IHO1, IKBIP, IL11, IL17D, IL18, IL1RAP, IL20RB, IL2RA, IL31RA, IL4I1, ILK, INHBA, INHBB, INPP4B, INPP5F, INSIG2, INSYN2B, IRAG1, IRAK2, IRS1, ISG15, ISLR, ISM1, ISM2, ISY1, ITGA1, ITGA11, ITGA3, ITGA5, ITGAV, ITGAX, ITGB1, ITGB1BP1, ITGB2, ITGB3, ITGB4, ITGB5, ITGB6, ITGBL1, ITPRIP, ITPRIPL2, IVL, JAG2, JHY, JPH2, KANK2, KANK4, KATNAL1, KCNA7, KCND2, KCNE4, KCNJ12, KCNMB4, KCTD10, KCTD11, KCTD15, KERA, KIAA0930, KIAA1217, KIAA1549L, KIAA1755, KIF20A, KIF23, KIF26B, KIF2C, KIF3C, KIF7, KIFC3, KIRREL1, KLC1, KLC3, KLF17, KLF6, KLF7, KLHDC7B, KLHL21, KLHL4, KLHL5, KLHL7, KLK4, KLK5, KLK6, KLK7, KLK8, KNSTRN, KPNA2, KPNA4, KRT13, KRT14, KRT16, KRT19, KRT23, KRT5, KRT6A, KRT6B, KRT6C, KRT7, KRT78, KRT81, KRT9, KYAT1, KYNU, L1CAM, L3HYPDH, L3MBTL3, LAMA1, LAMA4, LAMA5, LAMB1, LAMB2, LAMB3, LAMC1, LAMC2, LAMP5, LAPTM5, LARP6, LATS2, LAYN, LBH, LCTL, LDHA, LEF1, LGALS1, LHB, LIF, LILRA6, LILRB3, LIMK1, LLGL1, LMCD1, LOX, LOXL1, LOXL2, LOXL3, LOXL4, LPAR4, LPCAT2, LRP1, LRP11, LRP12, LRRC15, LRRC17, LRRC32, LRRC42, LRRC4C, LRRC8A, LRRN1, LTBP1, LTBP2, LTBP3, LUM, LURAP1, LUZP2, LUZP4, LY6D, LY6E, LY96, LYPD3, LZTS1, MAB21L2, MAD2L2, MAF, MAFB, MAGED4B, MAGEL2, MALL, MAN1B1, MANBA, MAP1A, MAP3K8, MAP4, MAP4K5, MAP7D1, MAPK12, MARCKS, MARCO, MARVELD1, MATN3, MBOAT2, MCAM, MCC, MCEMP1, MCHR1, MCM2, MCM6, MDFI, MDFIC, MEAK7, MECR, MED15, MEGF6, MEIS3, MELTF, MET, METRNL, MEX3A, MEX3B, MEX3D, MFAP2, MFAP3L, MFAP5, MFGE8, MFRP, MFSD2B, MICAL2, MICALL1, MICB, MILR1, MLF1, MLLT11, MMD, MME, MMP11, MMP13, MMP14, MMP17, MMP2, MMP8, MMP9, MN1, MNAT1, MORF4L1, MORF4L2, MOV10L1, MPHOSPH6, MPRIP, MPV17, MPZL2, MRAS, MROH6, MROH9, MSANTD3, MSC, MSN, MSR1, MSRB3, MTBP, MTHFD1L, MTMR2, MTSS2, MUC16, MUC21, MUC4, MXRA5, MXRA8, MYADM, MYBL1, MYH10, MYH9, MYL12A, MYL4, MYL6B, MYL9, MYO1E, MYO1G, MYO5A, MYO9B, MYOF, MZT1, NAA50, NAALADL1, NABP1, NAGK, NAT14, NAV1, NCAM2, NCF2, NCK1, NCKAP5L, NCOR2, NCS1, NDC80, NECAP2, NEK7, NET1, NETO1, NFATC4, NID1, NID2, NIN, NINJ2, NIPAL4, NKD1, NKD2, NKIRAS2, NKX3-2, NLGN2, NLRP12, NMD3, NNMT, NOD2, NOG, NOTCH3, NOX4, NPC2, NPR2, NPR3, NRBF2, NRBP1, NREP, NRIP3, NRP2, NSMCE2, NT5DC2, NT5E, NTAN1, NTF4, NTM, NTMT2, NTNG2, NUAK1, NUMBL, NUTF2, NXN, NXPH3, ODAPH, ODF2L, OLFML2B, OLFML3, OLR1, OPN3, OSBPL10, OSCAR, OSGIN2, OSM, OSMR, OSTC, OXSR1, P2RY2, P2RY6, P3H1, P3H3, P3H4, P4HA1, P4HA2, P4HA3, PABPC4L, PACC1, PACS1, PACSIN3, PADI1, PADI3, PALLD, PALM, PAM, PANX1, PANX2, PAPPA, PAQR7, PARD6G, PARP9, PARVA, PCDH12, PCDH7, PCDHB10, PCDHB16, PCDHB7, PCDHB9, PCDHGC3, PCGF2, PCNX4, PCOLCE, PDCD1LG2, PDGFB, PDGFC, PDGFRB, PDGFRL, PDLIM2, PDLIM3, PDLIM4, PDLIM7, PDPN, PDZRN3, PEA15, PEDS1, PELO, PFDN1, PFDN4, PFKP, PGAM1, PGAM4, PGBD1, PGF, PGK1, PHC2, PHF13, PHF19, PHLDA1, PHLDA3, PHLDB1, PHLDB2, PHTF2, PI15, PI4K2A, PIAS3, PICALM, PIEZO1, PILRA, PIM1, PITX3, PKD1L2, PKIA, PKM, PLA2G15, PLA2G5, PLA2R1, PLAAT3, PLAAT4, PLAG1, PLAT, PLAUR, PLD3, PLEC, PLEKHF1, PLEKHG2, PLEKHO1, PLIN2, PLIN3, PLK2, PLK3, PLOD1, PLOD2, PLPP4, PLPP7, PLPPR2, PLPPR3, PLS3, PLSCR3, PLXDC1, PLXND1, PMAIP1, PMEPA1, PML, PMP22, PNMA6A, PODNL1, PODXL, POGLUT2, POGLUT3, POLQ, POSTN, PPARD, PPEF1, PPFIBP1, PPIC, PPL, PPME1, PPP1R13L, PPP1R14B, PPP1R14C, PPP1R18, PPP1R2, PPP1R3G, PPP2R3A, PPP4R1, PRAF2, PRC1, PRDM1, PRDM6, PRICKLE1, PRKD1, PRKRA, PRMT1, PRND, PRPH2, PRR16, PRR29, PRRX1, PRRX2, PRSS23, PRSS53, PSCA, PSD2, PSMA1, PSMB2, PSMC3IP, PSMD14, PSMD2, PSMD8, PTGES, PTGFRN, PTGIR, PTGS2, PTHLH, PTK7, PTPN1, PTPN12, PTPN14, PTPRD, PTPRE, PTPRU, PTTG1IP, PURG, PXDN, PXDNL, PXYLP1, PYGL, QKI, QTMAN, RAB12, RAB23, RAB28, RAB2B, RAB31, RAB32, RAB33A, RAB34, RAB3IL1, RAB42, RAB6A, RAB7A, RAC3, RAD54L, RAI14, RALA, RALB, RAP2B, RARRES1, RASA1, RASAL2, RASGRF2, RBFOX2, RBMS1, RBMS2, RBX1, RCC1, RCN1, RCN2, RCN3, RDX, RECQL, REEP3, RELT, RETN, REXO2, RFC2, RFC4, RFLNB, RFTN1, RFX8, RGCC, RGS16, RGS20, RGS4, RHBDF2, RHEB, RHEBL1, RHOA, RHOC, RHOD, RILPL1, RIMKLB, RIPK2, RIPOR1, RNASE2, RND3, RNF144A, RNF149, RNF217, RNF24, ROR2, RPL39L, RPTN, RRAD, RRAS, RSAD2, RTCA, RTKN2, RTL3, RTL8B, RTL8C, RTN4, RUNX1, RUNX2, RUVBL1, RYK, S100A11, S100A16, S100A2, S100A3, S100A4, S100A9, S100PBP, S1PR5, SACK1A, SALL4, SAMD14, SAMD4A, SAMD4B, SAR1A, SBNO2, SBSN, SCARF2, SCHIP1, SCN5A, SCT, SDC2, SDS, SEC23A, SELENOF, SEMA3A, SEMA3C, SEMA3D, SEMA3F, SEMA4C, SEMA7A, SERPINB9, SERPINE1, SERPINH1, SERTAD3, SESTD1, SFRP2, SFXN3, SGCD, SGIP1, SH2D5, SH3GL1, SH3GLB1, SH3PXD2A, SH3PXD2B, SHANK1, SHCBP1, SHISA2, SHISA4, SHKBP1, SHOX2, SIGLEC1, SIGLEC7, SIGLEC9, SIK1, SIX1, SIX4, SKI, SLAMF8, SLAMF9, SLC11A1, SLC12A4, SLC15A4, SLC16A3, SLC16A6, SLC20A1, SLC20A2, SLC22A4, SLC24A2, SLC25A12, SLC2A1, SLC2A3, SLC2A4RG, SLC31A2, SLC35F2, SLC37A2, SLC38A6, SLC39A10, SLC39A13, SLC43A3, SLC4A3, SLC5A3, SLC6A1, SLC6A6, SLC7A5, SLCO3A1, SLITRK3, SLITRK4, SMAD7, SMC4, SMIM10, SMIM29, SMIM3, SMO, SMS, SMURF2, SNAI1, SNAI2, SNAPC1, SNCG, SNX24, SNX6, SOHLH2, SORCS2, SOX11, SOX12, SOX4, SP6, SPACDR, SPARC, SPATS2L, SPDL1, SPECC1, SPHK1, SPOCD1, SPOCK1, SPON1, SPON2, SPSB1, SRGAP2, SRPX2, SSC5D, SSH1, SSPN, ST3GAL1, ST3GAL4, ST6GAL2, ST6GALNAC5, ST8SIA2, STAT2, STC1, STEAP1B, STMN1, STMN3, STON1, STRA6, STX2, SUGCT, SULF1, SULF2, SUMO2, SUSD2, SUSD5, SV2A, SYDE1, SYNC, SYNDIG1, TACSTD2, TAFA5, TAGLN, TANC2, TBC1D2, TBCB, TBX18, TCEA2, TCEAL4, TCF7L1, TDO2, TEAD3, TENM3, TENM4, TEX29, TEX30, TFAP2A, TFE3, TFG, TGFA, TGFB1, TGFB1I1, TGFB2, TGFB3, TGFBI, TGIF1, TGM2, TGM4, TGM5, THBS1, THBS2, THBS3, THEMIS2, THY1, TICAM2, TIMMDC1, TIMP2, TIMP3, TIPE1, TK1, TM4SF1, TM4SF19, TMC6, TMCC1, TMEFF1, TMEM158, TMEM184B, TMEM185A, TMEM200A, TMEM200B, TMEM204, TMEM237, TMEM240, TMEM26, TMEM40, TMEM41A, TMEM43, TMEM45A, TMEM87A, TMOD3, TMPRSS11B, TMSB10, TMSB15B, TMTC3, TNC, TNFAIP2, TNFAIP6, TNFRSF12A, TNFRSF19, TNFRSF1A, TNFRSF21, TNFRSF6B, TNFSF4, TNFSF9, TNNT1, TNS4, TOM1, TOX2, TPBG, TPD52L2, TPI1, TPM1, TPM2, TPM4, TPST1, TPX2, TREM1, TREM2, TRIB2, TRIL, TRIM29, TRIM6, TRIM65, TRIM69, TRIO, TRIP10, TRIP13, TRMT112, TRPC1, TRPC3, TRPS1, TRPV2, TSHZ3, TSKU, TSPAN18, TSPAN2, TSPAN4, TSPAN9, TTC7A, TTC7B, TTC9, TUBA1A, TUBA1B, TUBA1C, TUBB, TUBB3, TUBB6, TWF2, TWIST1, TWSG1, TYMP, TYROBP, UACA, UBA6, UBAC2, UBASH3B, UBE2C, UBE2D1, UBE2E1, UBE2E2, UBE2E3, UBE2QL1, UBE2S, UBE2V2, UBE2Z, UBTD1, UGGT2, UHRF1, ULBP2, UNC13D, UNC5B, UNC5C, UPK2, UPP1, USB1, USP11, UXS1, VAMP5, VANGL1, VASN, VAT1, VCAN, VCL, VDR, VEGFC, VGLL1, VGLL3, VGLL4, VIM, VSNL1, VSTM4, WDHD1, WDR1, WDR53, WDR54, WDR86, WFDC2, WNT10A, WNT2, WNT5A, WNT5B, WNT7A, WNT7B, WT1, WTIP, WWC3, WWTR1, XG, XIRP1, XKR5, XXYLT1, XYLT2, YAP1, YBX3, YEATS2, YIF1B, YPEL4, YWHAG, YWHAZ, ZBED2, ZC2HC1A, ZDHHC18, ZEB1, ZFHX4, ZFP36L1, ZFPM2, ZNF114, ZNF185, ZNF362, ZNF365, ZNF385A, ZNF469, ZNF474, ZNF512B, ZNF521, ZNF532, ZNF697, ZNF750, ZSWIM4, ZYX

Column: DataSheet_1.xlsx-ST4-Unnamed_1
Caption: 2021. For the ICGC-Pancreatic Cancer - Australia (ICGC-PACA-AU) cohort, data were obtained from the **Supplementary Material**  Click here for additional data file
Genes (1346): A2ML1, A4GALT, AASDHPPT, ABCA1, ABCA4, ABCB9, ABL2, ACOT13, ACP7, ACTA2, ACTBL2, ACTG2, ACTN1, ADA, ADAM12, ADAM17, ADAM19, ADAM23, ADAMTS14, ADAMTS16, ADAMTS4, ADAMTS7, ADAMTSL1, ADCY7, ADGRE2, ADGRL2, ADGRL4, ADK, ADORA2B, ADPRH, ADRM1, AFAP1, AGPAT4, AGTRAP, AHNAK2, AIF1, AIF1L, AIG1, AIM2, AJUBA, AKAP12, AKR1B1, AKT3, ALDH1A3, ALDH1L2, ALG3, ALKBH8, ALOX5AP, ALPK2, ALX3, AMIGO2, AMOTL1, AMPD3, AMTN, AMZ1, AMZ2, ANAPC11, ANGPT2, ANGPTL4, ANKH, ANKRD1, ANKRD65, ANOS1, ANTXR1, ANXA1, ANXA6, ANXA8, AOC3, AP2M1, APBA2, APCDD1, AREG, ARG2, ARHGAP20, ARHGAP23, ARHGAP28, ARHGDIB, ARHGEF25, ARHGEF4, ARID5A, ARL13A, ARL4C, ARL4D, ARMH4, ARPC2, ARPC5L, ARSB, ARSI, ARSK, ASAP1, ASB6, ASPNAT, ATOX1, ATP8B3, AVEN, AXL, B4GALNT1, B4GALT5, BACC1, BACE1, BAG2, BANF1, BASP1, BCAR3, BCAT1, BDNF, BEND6, BGN, BICD2, BLID, BMAL2, BMP1, BMP3, BMP6, BMP8A, BNC1, BNC2, BPGM, BYSL, BZW1, C16orf46, C16orf54, C1QA, C1QC, C1QTNF6, C1R, C1orf162, C1orf74, C3orf18, C6orf118, C6orf15, C6orf52, CALD1, CALHM2, CALU, CAMK1D, CAMK2A, CAMK2N2, CAMSAP1, CAPRIN2, CARD19, CARTPT, CASTOR1, CATSPER1, CAV1, CAV2, CAVIN1, CBARP, CBX1, CCDC102A, CCDC167, CCDC178, CCDC71L, CCDC74A, CCDC74B, CCDC8, CCDC80, CCDC85B, CCIN, CCL11, CCL13, CCL18, CCL2, CCL21, CCL22, CCL8, CCN1, CCN4, CCT4, CCT7, CD109, CD14, CD163, CD1A, CD207, CD209, CD248, CD274, CD276, CD300E, CD44, CD70, CD80, CD83, CD93, CDA, CDC42EP3, CDCA4, CDCP1, CDH11, CDH13, CDH15, CDH19, CDH2, CDH20, CDH3, CDK14, CDK4, CDK5, CDK5R1, CDKN1A, CDON, CEBPB, CELSR1, CELSR2, CEP131, CEP170, CERCAM, CFAP206, CFAP251, CFAP54, CFL2, CGB3, CGB5, CGB7, CHN1, CHPF, CHRNA9, CHRNG, CHST10, CHST11, CHST14, CHST15, CHST3, CHST6, CHST7, CHSY3, CIB3, CIBAR1, CILP, CILP2, CIMAP1C, CKS2, CLCA2, CLDN1, CLDND1, CLEC11A, CLEC2B, CLEC2D, CLEC2L, CLEC5A, CLIC4, CLIP1, CLIP4, CLMB, CLMP, CLTC, CLTCL1, CMSS1, CMTM3, CMTM7, CNIH3, CNN2, CNN3, CNPY4, CNTNAP2, CNTNAP3, COL11A1, COL12A1, COL15A1, COL18A1, COL1A1, COL1A2, COL24A1, COL4A1, COL4A2, COL4A5, COL4A6, COL5A1, COL5A2, COL5A3, COL6A1, COL6A2, COL6A3, COL8A1, COL8A2, COLEC12, COPS7A, COPZ2, COX6B2, CPA4, CPE, CPNE2, CPPED1, CPXM1, CPZ, CRABP2, CREB3L2, CRELD2, CRLF1, CRYAB, CRYGN, CSF1R, CSF2, CSGALNACT1, CSNK2B, CSPG4, CSRP2, CST4, CST5, CST6, CST7, CTHRC1, CTSB, CTSC, CTSD, CTSV, CTSZ, CTXN1, CUEDC1, CXCL14, CYB561A3, CYP11A1, CYP1B1, CYRIA, CYSRT1, CYTH3, DAB2, DACT3, DBN1, DCBLD2, DCHS1, DDIT4, DDIT4L, DDX47, DDX6, DEFB103A, DEFB103B, DENND2C, DENND5A, DGCR6L, DGKI, DHX40, DIO2, DKK1, DKK3, DLC1, DLG5, DLL1, DLL3, DLX2, DLX3, DMRTA2, DNAAF3, DNAJB5, DNAJC18, DNER, DOLK, DPYSL3, DRAP1, DRAXIN, DRP2, DSC3, DSE, DSEL, DSG3, DUSP1, DUSP14, DUSP5, DUSP7, DYNLT2B, DYSF, E2F3, E2F7, ECE2, EDARADD, EDIL3, EDNRA, EFEMP1, EGF, EGFL6, EGFLAM, EGR2, EHD3, EID1, EIF1AD, EIF2AK4, EIF4A1, ELFN1, ELK1, ELK3, ELL2, ELOVL3, ELOVL4, ELOVL5, EMC4, EMG1, EMILIN1, EML1, EMP1, EMP3, EN1, ENPEP, ENY2, EPHB2, EPHB6, EPYC, EREG, ERH, ERMN, ESPN, ETNK2, ETS1, EVA1A, EVI2A, EYA1, F13A1, F2R, FAH, FAM133A, FAM171A2, FAM171B, FAM174A, FAM178B, FAM20A, FAM20C, FAM216A, FAM229B, FAM234B, FAM25A, FAM3C, FAM89B, FANCE, FAP, FAT2, FAXC, FBLN1, FBLN2, FBN1, FBN2, FBXL2, FBXO10, FBXO27, FBXO45, FCER1G, FCGR2A, FCGR3A, FEM1B, FEN1, FERMT2, FGD1, FGF1, FGF19, FGF3, FGF5, FGFR1, FHL1, FHOD3, FIBIN, FKBP10, FKBP15, FKRP, FLI1, FLNA, FLT1, FLYWCH2, FMNL1, FMNL3, FN1, FNDC3B, FOXC1, FOXL2, FPR3, FRMD5, FRMD6, FRMPD4, FSCN1, FST, FSTL1, FSTL3, FUT7, FXR1, FYTTD1, FZD1, FZD2, FZD6, FZD7, G0S2, GABARAPL1, GABPB1, GALK1, GALNT2, GANAB, GAPDH, GAPVD1, GAS1, GAS2L1, GASK1B, GATB, GDF11, GDF5, GFPT2, GGH, GIMAP6, GINS3, GJA1, GJB2, GJB3, GJB4, GJB5, GJC1, GLI3, GLIPR1, GLIPR2, GLIS2, GLRB, GLS, GLT8D2, GMFG, GNA15, GNAI2, GNAS, GNG4, GOLGA8G, GOLGA8M, GOLT1B, GPC1, GPC6, GPM6B, GPN1, GPNMB, GPR153, GPR15LG, GPR161, GPR176, GPR68, GPR87, GPRIN1, GPS1, GPSM1, GPX3, GPX7, GPX8, GREM1, GRPR, GSDMC, GSDME, GTF3C4, GXYLT2, H3C6, HACD1, HAP1, HAPLN1, HAPLN3, HAS2, HAVCR2, HBD, HCAR2, HCFC1R1, HCN2, HEATR6, HEBP1, HEG1, HEPHL1, HES2, HIC1, HIVEP2, HLX, HMCN1, HMGB3, HMOX1, HOMER1, HOMER3, HOPX, HOXD13, HOXD4, HOXD8, HOXD9, HRAS, HRH1, HSF2BP, HSP90AB1, HSPA12B, HSPA13, HSPA5, HSPA8, HSPB8, HTR7, HTRA1, HVCN1, HYAL2, HYCC1, HYOU1, IBSP, ICAM4, ICAM5, ID3, IDS, IER5, IFITM10, IGDCC4, IGF1R, IGF2, IGFBP3, IGFBP6, IGFBP7, IGFL1, IGFL2, IGLON5, IGSF1, IKBIP, IL11, IL16, IL1A, IL1RAP, IL20RB, IL21R, IL22RA2, IL23A, IL31RA, IL6, INHBA, INKA1, INSYN2B, IPPK, IQCJ-SCHIP1, IRF2BPL, ISG15, ISL2, ISLR, ISM1, ITGA11, ITGA2, ITGA3, ITGA4, ITGA5, ITGB8, ITPRIP, ITPRIPL1, ITPRIPL2, IVL, JAG2, JARID2, JCAD, KANK4, KATNAL1, KCNA1, KCNJ18, KCNK13, KCNMB4, KCNN1, KCNQ5, KCTD10, KDR, KIAA1586, KIF3C, KIRREL1, KLC3, KLF10, KLF12, KLHDC7B, KLHL22, KLHL4, KLHL42, KLHL5, KLK6, KPNA2, KRT13, KRT14, KRT16, KRT33A, KRT35, KRT5, KRT6A, KRT7, KRT74, KRT79, KRT80, KRT81, KRT9, KRTAP2-3, L1CAM, LAMA4, LAMB1, LAMC2, LAMP5, LAPTM5, LARP6, LAT, LAT2, LAYN, LCE3E, LCP1, LDLRAD3, LEF1, LGALS1, LHFPL1, LILRA6, LILRB5, LIMD2, LIMK1, LIMS1, LIMS4, LLGL1, LMNTD1, LOC102724428, LOX, LOXL1, LOXL2, LOXL3, LPAR3, LPCAT2, LRP11, LRP12, LRRC15, LRRC17, LRRC20, LRRC34, LRRC46, LRRC61, LRRC8A, LRRC8C, LSM2, LTBP1, LTBP2, LTBP3, LY6D, LY96, LYPD1, LYPD3, LZTS2, MAB21L2, MAD2L2, MAF, MAFB, MAMDC2, MAML2, MAMLD1, MAP1B, MAP3K12, MAP3K4, MAP3K9, MAP7D3, MAPK11, MAPK12, MAPKAPK3, MAZ, MB, MB21D2, MC4R, MCC, MCF2, MCFD2, MCM2, MCM4, MCRIP1, MDFI, MDFIC, MDGA1, MEA1, MED15, MED27, MEDAG, MEIS3, MELTF, MEPE, MET, METTL26, MEX3A, MEX3B, MFAP2, MFAP5, MFGE8, MGAT5B, MICALL1, MID2, MILR1, MLF2, MLLT11, MMD, MME, MMP10, MMP11, MMP13, MMP14, MMP2, MMP9, MMRN2, MN1, MPDZ, MPEG1, MRAS, MRC1, MRGPRF, MRPL28, MRPL47, MRPS24, MRPS7, MS4A4A, MSANTD3, MSN, MT2A, MTPN, MUC16, MXRA7, MXRA8, MYBL1, MYH10, MYL4, MYL6B, MYL9, MYLK, MYO3B, MYO5A, MYOF, NAALADL1, NACC1, NAP1L1, NAT14, NCBP2, NCF2, NCS1, NDRG4, NDST1, NDST3, NECTIN1, NES, NEU2, NF2, NFE2L1, NGFR, NHSL2, NIBAN2, NID1, NID2, NIN, NINJ1, NIPAL4, NKD1, NKX3-2, NLGN2, NLGN4X, NME4, NME7, NOD2, NOG, NOL11, NONO, NOTCH3, NOX4, NOX5, NPAS3, NR2F1, NRBP1, NRG1, NRM, NRP1, NRP2, NSMCE1, NT5E, NTAN1, NTM, NTMT2, NTNG1, NTNG2, NUAK1, NUDT1, NUP188, NXN, NXT1, OAZ2, OGFOD1, OGFOD3, OLFML2B, OLFML3, OMD, OPCML, OPRL1, ORAI2, OSCAR, P2RY2, P2RY6, P3H1, P3H3, P3H4, P4HA3, PABPC4L, PACC1, PACSIN3, PADI3, PAEP, PAFAH1B2, PAGE5, PAK1IP1, PALLD, PALM2AKAP2, PALMD, PANX1, PANX2, PAQR5, PARD6G, PBX3, PCDH12, PCDH7, PCDHB2, PCDHB3, PCDHGC3, PCMT1, PCOLCE, PDCD1LG2, PDE10A, PDGFB, PDGFC, PDGFRL, PDLIM3, PDLIM4, PDPN, PDZD2, PECAM1, PEDS1, PEG10, PERP, PFDN1, PFN2, PGAM1, PGLS, PHGDH, PHLDA1, PHLDA3, PHLDB2, PI15, PI4K2A, PIERCE1, PIGW, PIK3CA, PIK3CD, PITX3, PKIA, PKIG, PKM, PLA2G5, PLAT, PLAU, PLBD2, PLEKHG5, PLEKHO2, PLK2, PLOD1, PLOD2, PLPP4, PLS3, PLSCR3, PLTP, PLXND1, PMAIP1, PMEPA1, PODNL1, PODXL, POFUT4, POLE3, POPDC3, POSTN, PPARD, PPBP, PPEF1, PPFIBP1, PPIB, PPIL1, PPL, PPM1K, PPP1R14B, PPP1R18, PPP1R27, PRDM1, PRICKLE1, PRKAR2B, PRKD1, PRKDC, PRMT1, PRNP, PRPF4, PRR16, PRRX1, PRSS23, PSAP, PSMB6, PSMB7, PSMC5, PSMD12, PSMD2, PTCHD4, PTGES, PTGS2, PTHLH, PTK7, PTMS, PTOV1, PTPMT1, PTPN13, PTPN14, PTPRU, PTRH1, PTX3, PXDN, PXN, PYGL, PYGO1, QKI, QTMAN, RAB23, RAB31, RAB38, RABEPK, RAC3, RAET1G, RAET1L, RAI14, RANBP1, RAP2B, RARRES2, RASAL2, RASGEF1C, RASGRF1, RASSF8, RBM18, RBP1, RCN2, RDX, RECQL, RELT, RETN, RFC2, RFLNB, RFX8, RGMA, RGMB, RGS16, RGS19, RGS2, RGS20, RGS4, RHOBTB3, RHOD, RNASEK, RND3, RNF175, RNF217, ROBO1, ROBO4, RPL26L1, RPL6, RPN2, RPP40, RPTN, RTL1, RTL8B, RTL8C, RTN4, RUNX2, RXFP3, S100A13, S100A16, S100A2, S100A3, S100A4, S100A9, S100B, S1PR3, S1PR5, SACK1A, SACS, SARDH, SCARA3, SCHIP1, SCN5A, SDF2L1, SEC61B, SEMA3A, SEMA3C, SEMA3D, SEMA3F, SEMA4C, SEMA5B, SEMA7A, SERPINB2, SERPINB9, SERPINE1, SERPINF1, SERPINH1, SERPINI1, SET, SFRP2, SGCE, SH2B3, SH3PXD2B, SHANK1, SHC1, SHC3, SHC4, SIGLEC1, SIGLEC12, SIGLEC6, SIGLEC9, SIPA1, SIVA1, SIX1, SIX4, SKA2, SLAMF8, SLC11A1, SLC12A5, SLC12A6, SLC16A10, SLC1A3, SLC20A1, SLC22A4, SLC24A2, SLC2A1, SLC2A3, SLC30A4, SLC31A2, SLC35B1, SLC37A2, SLC38A12, SLC39A10, SLC3A2, SLC45A1, SLC46A2, SLC6A9, SLC71A2, SLC7A5, SLFN11, SLFN5, SLIT2, SLURP1, SMG8, SMIM13, SMIM29, SMO, SMPX, SMURF2, SMYD2, SNAI1, SNAI2, SNAP47, SNAPC1, SNCG, SNPH, SOCS1, SORCS2, SOX10, SOX18, SOX4, SPANXA1, SPARC, SPATA9, SPEF1, SPHK1, SPI1, SPIN1, SPOCD1, SPOCK1, SPOCK3, SPOUT1, SPSB1, SPTBN5, SPTSSA, SRGN, SRM, SRPX, SRPX2, SSC4D, SSC5D, SSH1, SSPN, ST3GAL4, ST6GAL2, ST6GALNAC5, ST6GALNAC6, ST8SIA1, STARD9, STC2, STRA6, STRAP, STX11, STX2, SULF1, SUPT4H1, SUPT7L, SURF2, SUSD5, SYNC, SYT1, SYT12, TACSTD2, TAGLN, TANC2, TBC1D2, TBXA2R, TCEA2, TCF4, TCF7L1, TCFL5, TCHHL1, TDO2, TDRD12, TENM3, TENT5B, TEX10, TFDP2, TGFB1, TGFB2, TGFB3, TGFBI, TGIF1, TGM2, TGM4, TGM5, THBD, THBS1, THBS2, THBS4, THOC5, THY1, TIAM1, TIMP2, TIMP3, TLR6, TM4SF19, TMED1, TMED9, TMEFF1, TMEM107, TMEM11, TMEM14C, TMEM158, TMEM185B, TMEM200A, TMEM217, TMEM237, TMEM25, TMEM40, TMEM41A, TMIE, TMOD3, TMPRSS11E, TMSB10, TNC, TNFAIP6, TNFRSF12A, TNFRSF18, TNFRSF19, TNNT1, TNNT3, TNS4, TOR1A, TOX2, TP63, TPBG, TPI1, TRAM1L1, TRAM2, TREM1, TRIM28, TRIM32, TRMT112, TRO, TRUB2, TSHZ3, TSPAN14, TSPAN2, TSPAN4, TSPAN9, TTC7B, TTC9, TTPAL, TUB, TUBA1A, TUBA1B, TUBB, TUBB3, TUBB6, TUSC3, TWIST1, TWIST2, TWSG1, TYROBP, UBAC1, UBC, UBE2E2, UBE2L3, UBE2S, UBTD1, UBXN7, UCHL1, UCK1, ULBP1, ULBP2, UNC13D, UNC5B, UNC5C, UPK2, UPP1, USP49, USP5, UXS1, VANGL1, VASN, VAT1, VCAN, VEGFC, VGLL1, VGLL3, VIM, VIP, VMA21, VSNL1, WDR54, WDR81, WDR86, WIPF1, WIPI2, WNT10A, WNT5A, WNT7B, WNT9A, WT1, WWTR1, XG, XIRP2, XTBD1, XXYLT1, XYLT2, YBX3, YIF1B, YPEL5, YWHAG, YWHAQ, ZBED2, ZDHHC8, ZEB2, ZFAND5, ZFHX4, ZFPM2, ZIC2, ZMYND19, ZNF185, ZNF365, ZNF385A, ZNF385D, ZNF521, ZNF697, ZNF711, ZNF74, ZNF750, ZNRD2
